Paper: PMC2661085
Source: Rummagene, which extracts columns of genes from supplementary tables. Genes are given as human symbols even where the study used another organism, and not in the table's order.

Column: 1471-2199-10-17.nxml--Gene_symbol
Caption: Thus, this set of genes represented putative novel genes involved in GBM development. Table **4**  Target genes evaluated in expression analysisCC2D2ADENND4CNPAL2AIDAATAD5MAGIXWDR74HJURPMIER3C10 or f88TMEM116TMEM48
Genes (11): AIDA, ATAD5, CC2D2A, DENND4C, HJURP, MAGIX, MIER3, NDC1, NIPAL2, TMEM116, WDR74

Column: 1471-2199-10-17.nxml--Gene
Genes (6): ACTB, GAPDH, GUSB, HMBS, HPRT1, TBP
